Paper: PMC9307320 (part 10 of 25)
Source: Rummagene, which extracts columns of genes from supplementary tables. Genes are given as human symbols even where the study used another organism, and not in the table's order.

Column: si_table_6_ddac043.xlsx-Schwann-ensembl_id
Caption: (n = 10) and neovascular AMD (n = 2) donors across all cell populations (**Supplementary Material, Table S6**)  Click here for additional data file
Genes (2122): A2M, AAMDC, AASS, ABCA1, ABCA6, ABCA8, ABCA9, ABCD3, ABCE1, ABHD14A, ABHD5, ABL2, ABLIM1, ACAT1, ACKR3, ACSL3, ACTB, ACTG1, ACTN4, ACTR3, ACVR2B, ACYP1, ADAM10, ADARB2, ADD1, ADD3, ADGRB3, ADGRG6, ADH5, ADI1, ADIPOR2, ADIRF, ADK, ADSS2, AEBP1, AFAP1L2, AFF4, AHCTF1, AHCYL1, AHNAK, AHR, AIG1, AIMP1, AIP, AK3, AKAP12, AKAP13, AKAP19, AKAP9, AKT3, ALCAM, ALDH1A1, ALDH1A3, ALDH2, ALDH6A1, ALS2, AMD1, ANAPC11, ANAPC16, ANGPTL4, ANK3, ANKRD10, ANKRD11, ANKRD12, ANTXR1, ANTXR2, ANXA1, ANXA11, ANXA2, ANXA5, ANXA6, ANXA7, AP1S2, AP2M1, APC, APCDD1, APEX1, APLP2, APOC1, APOD, APOE, APOL6, APP, APPL1, AQP7, ARF1, ARF4, ARGLU1, ARHGAP15, ARHGAP24, ARHGAP29, ARHGAP42, ARHGAP5, ARHGDIA, ARHGEF12, ARHGEF26, ARID1A, ARID1B, ARID4B, ARID5A, ARID5B, ARIH1, ARL13B, ARL2, ARL6IP1, ARL6IP4, ARL6IP5, ARLN, ARMC1, ARMCX1, ARMCX3, ARPC1A, ARPC1B, ARPC2, ARPC3, ARPC5, ARPP19, ARRDC3, ART3, ASAH1, ASAP2, ASH1L, ASPA, ASPH, ASTN2, ASXL1, ATF3, ATF4, ATF6, ATF7IP, ATL3, ATOH8, ATOX1, ATP13A3, ATP1A1, ATP1A2, ATP1B1, ATP2B1, ATP2B4, ATP5F1A, ATP5F1B, ATP5F1C, ATP5F1D, ATP5F1E, ATP5IF1, ATP5MC2, ATP5MC3, ATP5ME, ATP5MF, ATP5MG, ATP5MJ, ATP5MK, ATP5PD, ATP5PF, ATP5PO, ATP6AP2, ATP6V0B, ATP6V0E1, ATP6V1E1, ATP6V1G1, ATRX, ATXN2, ATXN2L, ATXN7L1, ATXN7L3B, AZGP1, AZIN1, B2M, B4GALT6, BACH1, BAG1, BAG3, BAG4, BBX, BCL2, BCL3, BCL6, BCL9L, BCLAF1, BDP1, BEX3, BEX4, BHLHE40, BIRC3, BLOC1S1, BLOC1S5, BLTP1, BLVRB, BMPR2, BNIP2, BNIP3, BNIP3L, BOD1L1, BPNT2, BPTF, BRAF, BRD10, BRD2, BRD4, BRD8, BRI3, BRK1, BSG, BTF3, BTG1, BTG2, BTG3, BTN2A1, BZW1, C11orf58, C11orf96, C12orf57, C19orf25, C19orf53, C1GALT1, C1QL1, C1R, C1S, C1orf198, C1orf21, C1orf35, C5orf24, C6orf62, C9orf78, CAB39, CAB39L, CACYBP, CADM1, CADM2, CADM3, CADM4, CALCOCO2, CALD1, CALM1, CALM2, CALM3, CALR, CALU, CAMK2D, CAMLG, CAMSAP2, CAMTA1, CANX, CAP1, CAPN1, CAPN2, CAPNS1, CAPS, CAPZA2, CAPZB, CASP8AP2, CAST, CAT, CAVIN1, CAVIN2, CAVIN3, CBR1, CBR3, CBX1, CBX3, CBX5, CCAR1, CCDC186, CCDC32, CCDC47, CCDC80, CCDC82, CCL2, CCN1, CCN2, CCN5, CCND2, CCNDBP1, CCNI, CCNL1, CD14, CD151, CD164, CD44, CD46, CD47, CD55, CD58, CD59, CD63, CD74, CD81, CD9, CD99, CDC37, CDC42, CDC42EP4, CDC42SE1, CDC50A, CDH19, CDH2, CDK2AP2, CDK4, CDK9, CDKN1A, CDKN1B, CDKN1C, CDKN2AIP, CDV3, CEBPB, CEBPD, CEBPZ, CELF2, CENPC, CEP152, CEP350, CEP44, CEP85L, CEP95, CERS2, CERT1, CFAP36, CFAP97, CFL1, CFL2, CFLAR, CGGBP1, CHCHD10, CHCHD2, CHD1, CHD4, CHD7, CHD9, CHL1, CHMP2A, CHMP3, CHMP5, CHORDC1, CHPT1, CHST9, CHURC1, CIAO2B, CIAPIN1, CIB1, CIRBP, CIRSR, CITED2, CKB, CLCN3, CLDND1, CLIC1, CLIC4, CLIP1, CLK1, CLK4, CLNS1A, CLOCK, CLSTN1, CLTA, CLTB, CLU, CNBP, CNN3, CNOT11, CNOT2, CNOT4, CNP, CNPY2, CNST, CNTFR, COBL, COL16A1, COL18A1, COL1A1, COL1A2, COL21A1, COL28A1, COL3A1, COL4A1, COL4A2, COL5A2, COL6A1, COL7A1, COL9A2, COL9A3, COMMD1, COMMD6, COMT, COPB1, COPE, COPS2, COPS5, COPS8, COPS9, COTL1, COX17, COX4I1, COX5B, COX6A1, COX6B1, COX6C, COX7A1, COX7A2, COX7B, COX7C, COX8A, COXFA4, CPEB4, CPNE3, CPQ, CREBRF, CRYAB, CSDE1, CSGALNACT1, CSNK1A1, CSNK1E, CSNK2B, CSRNP1, CSRP1, CST3, CSTB, CTBS, CTCF, CTDSP1, CTDSPL, CTDSPL2, CTNNA1, CTNNAL1, CTNNB1, CTNND1, CTSD, CTSF, CTSL, CTSZ, CUL5, CUTA, CUX1, CWF19L2, CXXC5, CYB5A, CYB5D2, CYBA, CYBRD1, CYCS, CYP27A1, CYP27C1, CYSTM1, DAD1, DAG1, DAZAP2, DBI, DCP2, DCTN2, DCUN1D1, DDAH2, DDIT3, DDIT4, DDR2, DDT, DDX17, DDX18, DDX21, DDX24, DDX3X, DDX46, DDX5, DDX6, DEGS1, DEK, DEPDC7, DEPP1, DHRS7, DHX36, DHX38, DICER1, DIS3, DIXDC1, DKK3, DLC1, DLG1, DMAC2L, DMD, DMXL1, DNAJA1, DNAJA4, DNAJB1, DNAJB14, DNAJB4, DNAJB6, DNAJC10, DNAJC19, DNAJC21, DNAJC8, DNMT1, DOCK5, DOCK7, DPP7, DPYSL2, DRAP1, DST, DSTN, DUSP1, DUSP6, DUT, DYNC1H1, DYNC1I2, DYNC1LI2, DYNC2I1, DYNLL1, DYNLL2, DYNLRB1, DYNLT3, ECE1, ECH1, EDF1, EDNRB, EEA1, EEF1A1, EEF1B2, EEF1D, EEF2, EEIG2, EFS, EGR1, EGR3, EHBP1, EID1, EIF1, EIF1AX, EIF1B, EIF2AK2, EIF2S2, EIF2S3, EIF3A, EIF3D, EIF3E, EIF3F, EIF3G, EIF3H, EIF3I, EIF3J, EIF3K, EIF3L, EIF4A1, EIF4A2, EIF4A3, EIF4B, EIF4G1, EIF4G2, EIF4H, EIF5, EIF5A, EIF5B, ELF2, ELK4, ELOB, ELOC, EMC4, EMP1, EMP2, EMP3, ENDOD1, ENDOG, ENDOV, ENG, ENO1, ENY2, EPAS1, EPB41L2, EPC1, EPM2AIP1, EPS15, ERBB3, ERBIN, ERF, ERGIC1, ERGIC2, ERGIC3, ERH, ERLEC1, ERLIN2, ERO1B, ESD, ESYT2, ETS1, EXOC1, EZR, F3, FABP5, FADS1, FADS3, FAM107B, FAM133B, FAM177A1, FAM181B, FAM20C, FAM3C, FAM53C, FAM91A1, FAU, FAXDC2, FBLN2, FBXL3, FBXO32, FBXW5, FCGRT, FERMT2, FEZ1, FGF2, FGFBP2, FGFR1OP2, FHIP2A, FIBIN, FIGN, FILIP1L, FIS1, FKBP2, FKBP5, FKBP8, FLNA, FLOT1, FNBP4, FNDC3A, FNIP1, FNIP2, FNTA, FOS, FOSB, FOSL2, FOXD3, FOXO1, FOXO3, FOXP1, FRG1, FRMD4A, FRMD6, FSTL1, FSTL3, FTH1, FTL, FUNDC2, FUS, FXR1, FXYD1, FXYD3, FYCO1, FYN, GAB1, GABARAPL1, GABARAPL2, GABRA2, GADD45A, GADD45B, GALC, GALM, GALNT10, GALNT15, GAPDH, GAS2L3, GAS7, GATAD1, GATM, GBP2, GCC2, GDF10, GDI2, GEM, GET3, GFAP, GFRA3, GGNBP2, GHITM, GIGYF2, GIMAP8, GINM1, GLG1, GLIPR2, GLIS3, GLO1, GLRX5, GLS, GLUL, GMCL1, GNAI2, GNAQ, GNAS, GNB1, GNB2, GNG11, GNG5, GOLGA2, GOLGA3, GOLGA4, GOLGB1, GOLM2, GPATCH8, GPBP1, GPBP1L1, GPC1, GPM6B, GPNMB, GPR155, GPRASP1, GPX3, GPX4, GRAMD2B, GRAMD4, GRIK2, GRN, GSDMD, GSN, GSTK1, GSTM3, GSTO1, GSTP1, GTF2B, GTF2H5, GTF2I, GUK1, GULP1, H1-0, H1-10, H2AJ, H2AX, H2AZ1, H2AZ2, H3-3A, H3-3B, H4C16, H4C3, HADHA, HADHB, HAND2, HBEGF, HBP1, HDIP1, HECTD1, HERC4, HERPUD1, HES1, HEXIM1, HINT1, HIP1, HIPK1, HIPK2, HIPK3, HLA-A, HLA-B, HLA-C, HLA-E, HMGB1, HMGB2, HMGN1, HMGN2, HMGN3, HNRNPA0, HNRNPA1, HNRNPA2B1, HNRNPA3, HNRNPAB, HNRNPC, HNRNPD, HNRNPDL, HNRNPF, HNRNPH1, HNRNPH3, HNRNPK, HNRNPL, HNRNPM, HNRNPR, HNRNPU, HOOK3, HP1BP3, HPCAL1, HSBP1, HSD17B12, HSP90AA1, HSP90AB1, HSP90B1, HSPA12A, HSPA1A, HSPA1B, HSPA2, HSPA5, HSPA6, HSPA8, HSPA9, HSPB1, HSPD1, HSPE1, HSPG2, HSPH1, HTATIP2, HTRA1, HYCC1, ID1, ID2, ID3, ID4, IDI1, IDS, IER2, IER3, IER5, IER5L, IFI16, IFI27, IFI27L2, IFI35, IFI6, IFITM2, IFITM3, IFNAR1, IFRD1, IGF1R, IGFBP4, IGFBP5, IGFBP7, IK, IL11RA, IL1RAP, IL6, IL6ST, ING1, INPP5F, INPP5K, INSR, INTS10, INTS6, IQGAP1, IRF1, IRF2BP2, IRS2, ISCU, ISG15, IST1, ITGA1, ITGA6, ITGAV, ITGB1, ITGB1BP1, ITGB4, ITGB8, ITM2B, ITM2C, ITPR1, ITPRID2, IVNS1ABP, JADE1, JAG1, JAK1, JMJD1C, JOSD2, JTB, JUN, JUNB, JUND, KANK2, KANSL1, KANSL1L, KATNBL1, KBTBD2, KCMF1, KCNMB4, KCTD12, KCTD20, KCTD3, KCTD9, KDELR1, KDELR2, KDM2A, KDM3A, KDM6B, KDSR, KHDRBS1, KHDRBS3, KIAA1217, KIDINS220, KIF13B, KIF1B, KIF21A, KIF2A, KIF5B, KLC1, KLF13, KLF16, KLF2, KLF3, KLF4, KLF5, KLF6, KLF7, KLF9, KLHDC2, KLHL24, KLHL28, KMT2A, KMT2C, KMT2E, KPNB1, KRR1, KRT10, KRTCAP2, KTN1, L1CAM, LAMA4, LAMB1, LAMC1, LAMP1, LAMP2, LAMTOR4, LAMTOR5, LAPTM4A, LARP7, LARS1, LASP1, LDHA, LDHB, LEPROT, LGALS1, LGALS3, LGALS3BP, LGI4, LIMA1, LIMS2, LITAF, LMAN1, LMAN2, LMBRD1, LMF2, LMNA, LMO4, LPAR1, LPGAT1, LPL, LPP, LRP1, LRP10, LRPAP1, LRRC58, LRRC8A, LRRC8C, LSM14A, LSM3, LTBP3, LTBP4, LUC7L3, LY6E, LYRM7, LYSMD3, LYST, MAB21L1, MAFF, MAGED2, MAL, MAN2B2, MAP1B, MAP1LC3B, MAP2, MAP2K2, MAP3K3, MAP4, MAP4K5, MAPK1, MAPK6, MAPKAPK5, MAPRE1, MAPRE2, MARCHF6, MARCKS, MARCKSL1, MARVELD1, MAT2A, MATN2, MATN4, MAZ, MBD2, MBNL1, MBNL2, MBOAT2, MBP, MBTPS1, MCAM, MCL1, MCM3AP, MDH1, MDK, MDM4, MED13, MED13L, MEF2C, MEGF9, METAP2, METRN, METRNL, METTL14, METTL23, METTL26, MFAP4, MFGE8, MGP, MGST3, MIA, MICALL2, MID1IP1, MIDN, MIF, MIMS2, MINDY2, MKLN1, MKNK2, MLF1, MLF2, MLXIP, MORC3, MORF4L1, MORF4L2, MPC1, MPG, MPHOSPH8, MPZ, MRFAP1, MRPL1, MRPL20, MRPL33, MRPL41, MRPS22, MRPS5, MRPS6, MSN, MSRB2, MT1A, MT1E, MT1M, MT1X, MT2A, MT3, MTCH1, MTDH, MTF2, MTPN, MTR, MTREX, MTRFR, MVB12B, MXI1, MXRA8, MYADM, MYCBP2, MYL12A, MYL12B, MYL6, MYL9, MYLIP, MYO1E, MYO5A, MYO9A, MYOT, MZT2B, N4BP2L2, NABP1, NACA, NAMPT, NAP1L1, NAP1L2, NARS1, NASP, NBEA, NBEAL1, NBN, NCAM1, NCAM2, NCBP3, NCOA7, NCOR1, NDFIP1, NDRG1, NDRG2, NDUFA1, NDUFA10, NDUFA11, NDUFA12, NDUFA13, NDUFA5, NDUFAB1, NDUFAF3, NDUFB1, NDUFB10, NDUFB2, NDUFB4, NDUFB6, NDUFB7, NDUFB8, NDUFB9, NDUFC1, NDUFC2, NDUFS4, NDUFS5, NDUFS6, NDUFV3, NEDD8, NEDD9, NEGR1, NEMF, NENF, NES, NEU1, NFAT5, NFE2L1, NFE2L2, NFIA, NFIB, NFIC, NFIL3, NFIX, NFKBIA, NFKBIZ, NFYB, NGFR, NHLRC2, NHP2, NIBAN1, NIBAN2, NID1, NIPBL, NIPSNAP2, NKTR, NLGN4X, NME3, NMT1, NNMT, NOL7, NONO, NOP10, NOP53, NOP56, NPC2, NPM1, NR2F1, NR2F2, NR3C1, NR4A1, NR4A2, NR4A3, NRDC, NRDE2, NRIP1, NRN1, NRP1, NRP2, NRXN1, NRXN3, NSA2, NSD3, NSRP1, NTM, NTNG1, NUCB1, NUCKS1, NUCLEOLIN, NUDC, NUDT12, NUDT3, NUDT4, NUFIP2, NUMB, NUP107, NUPR1, OAT, OAZ1, OAZ2, OCIAD1, ODC1, ODF2L, ODR4, OGA, OGDH, OGFRL1, OPTN, OSBP, OSBPL1A, OSBPL8, OSBPL9, OST4, OSTF1, OSTM1, OTUD7B, OXR1, P4HB, PA2G4, PABPC1, PABPN1, PAFAH1B1, PAG1, PAIP2, PAK2, PAPOLA, PARK7, PARP4, PCBP1, PCBP2, PCDH10, PCDH9, PCF11, PCGF5, PCM1, PCMT1, PCMTD2, PCNP, PCNX4, PCSK2, PDAP1, PDCD10, PDCD5, PDE4B, PDE4DIP, PDE5A, PDE9A, PDGFA, PDGFB, PDIA3, PDIA6, PDK4, PDLIM2, PDLIM4, PDS5B, PEA15, PEAK1, PEBP1, PFDN5, PFKFB3, PFN1, PGK1, PGM2L1, PGRMC1, PHACTR4, PHB2, PHC2, PHF14, PHF20, PHF20L1, PHF3, PHIP, PHKB, PHLDA1, PHLDA3, PHLDB1, PIK3IP1, PIK3R1, PIM3, PIP4K2A, PITHD1, PJA2, PKIG, PKM, PKN1, PKN2, PLA2R1, PLAAT3, PLAC9, PLAT, PLCE1, PLCG2, PLEKHA4, PLEKHA5, PLEKHB1, PLEKHF2, PLK2, PLP1, PLPP1, PLS3, PLSCR1, PLSCR4, PLXDC2, PLXND1, PMEPA1, PMP2, PMP22, PNISR, PNN, PNPLA2, PNPLA8, PNRC1, PNRC2, POLDIP3, POLR1D, POLR2A, POLR2B, POLR2E, POLR2F, POLR2K, POLR2L, POMP, PON2, PPA1, PPDPF, PPIA, PPIB, PPIG, PPIL4, PPM1A, PPM1K, PPM1N, PPP1CB, PPP1R10, PPP1R12A, PPP1R14B, PPP1R15A, PPP1R15B, PPP1R1B, PPP1R2, PPP2CB, PPP2R2A, PPP3CA, PPP4R2, PPP4R3B, PRDX1, PRDX2, PRDX5, PRDX6, PRELID1, PRELP, PRIMA1, PRKAR1A, PRKCA, PRKD3, PRKDC, PRMT2, PRNP, PROS1, PRP4K, PRPF38B, PRPF6, PRPSAP1, PRRC2C, PRRG4, PRRX1, PRSS23, PRX, PRXL2A, PSAP, PSIP1, PSMA1, PSMA3, PSMA7, PSMB1, PSMB2, PSMB3, PSMB4, PSMB6, PSMC5, PSMD8, PSME1, PSMG2, PTEN, PTGDS, PTGES3, PTGS2, PTK2, PTMA, PTMS, PTP4A2, PTPN12, PTPN13, PTPN14, PTPRA, PTPRZ1, PTTG1IP, PTX3, PUF60, PUM3, PURA, PWWP3A, PXK, PYGL, PYURF, QKI, R3HDM2, RAB10, RAB14, RAB1A, RAB1B, RAB21, RAB2A, RAB34, RAB3GAP2, RAB4A, RAB5A, RAB5B, RAB5C, RAB6A, RAB7A, RABAC1, RAC1, RACK1, RAD1, RAD21, RAD23A, RALA, RALBP1, RALGPS2, RAN, RANBP2, RAP1A, RAP1B, RAPGEF5, RARRES2, RASAL2, RASD1, RASGEF1C, RASSF4, RB1CC1, RBBP6, RBFOX2, RBIS, RBM17, RBM23, RBM25, RBM3, RBM39, RBM5, RBM6, RBM8A, RBMS1, RBMS3, RBMX, RBPJ, RBPMS, RBX1, RC3H1, RCN1, RCN2, RCOR1, RDH10, RDX, REEP3, REEP5, REL, RESF1, RETREG1, RETREG2, REX1BD, REXO2, RFC1, RFNG, RFTN2, RGCC, RGMB, RGS16, RGS2, RHEB, RHOA, RHOB, RHOBTB3, RHOC, RHOQ, RIF1, RIOK3, RLIG1, RNASE1, RND3, RNF11, RNF115, RNF13, RNF130, RNF145, RNF146, RNF213, RNH1, RNMT, RO60, ROCK1, ROCK2, ROMO1, RPGR, RPL10, RPL10A, RPL11, RPL12, RPL13, RPL13A, RPL14, RPL15, RPL17, RPL18, RPL18A, RPL19, RPL21, RPL22, RPL22L1, RPL23, RPL23A, RPL24, RPL26, RPL27, RPL27A, RPL28, RPL29, RPL3, RPL30, RPL31, RPL32, RPL34, RPL35, RPL35A, RPL36, RPL36A, RPL36AL, RPL37, RPL37A, RPL38, RPL39, RPL4, RPL41, RPL5, RPL6, RPL7, RPL7A, RPL7L1, RPL8, RPL9, RPLP0, RPLP1, RPLP2, RPN2, RPS10, RPS11, RPS12, RPS13, RPS14, RPS15, RPS15A, RPS16, RPS17, RPS18, RPS19, RPS19BP1, RPS2, RPS20, RPS21, RPS23, RPS24, RPS25, RPS26, RPS27, RPS27A, RPS27L, RPS28, RPS29, RPS3, RPS3A, RPS4X, RPS4Y1, RPS5, RPS6, RPS7, RPS8, RPS9, RPSA, RRAS, RRBP1, RSBN1L, RSF1, RSL24D1, RSRC2, RSRP1, RTF1, RTF2, RTL8C, RTN3, RTN4, RTRAF, RUNX1, RUNX2, RWDD1, RXRG, RYBP, S100A1, S100A10, S100A11, S100A13, S100A16, S100A4, S100A6, S100B, SAFB2, SAMD1, SAMD4B, SAMHD1, SAP18, SAP30, SAP30BP, SARAF, SARS1, SASH1, SAT1, SAT2, SAV1, SBDS, SCAF11, SCARA3, SCARB2, SCCPDH, SCD, SCD5, SCFD1, SCN7A, SCN9A, SCOC, SCP2, SDC2, SDCBP, SDHC, SEC11A, SEC31A, SEC61B, SEC61G, SEC62, SECISBP2, SECISBP2L, SEL1L, SELENOF, SELENOH, SELENOK, SELENOM, SELENOP, SELENOT, SELENOW, SEM1, SEMA3B, SEMA3C, SEMA4A, SEMA4B, SENP6, SEPTIN10, SEPTIN2, SEPTIN7, SEPTIN8, SERBP1, SERF2, SERINC1, SERINC3, SERP1, SERPINA5, SERPINB1, SERPINB6, SERPINE2, SERPING1, SERPINH1, SERTAD1, SERTAD2, SESN3, SET, SETD5, SF1, SF3B1, SF3B2, SF3B6, SFPQ, SFRP1, SFRP5, SGCB, SGCE, SH3BGRL, SH3BGRL3, SH3BP2, SH3BP5, SH3D19, SH3GLB1, SH3GLB2, SH3PXD2A, SHC4, SHMT1, SIPA1L1, SIPA1L2, SIRT2, SIVA1, SKIL, SKP1, SLC12A2, SLC16A4, SLC20A1, SLC22A17, SLC25A3, SLC25A4, SLC25A46, SLC25A5, SLC25A6, SLC2A3, SLC35A3, SLC35F1, SLC38A2, SLC39A1, SLC3A2, SLC44A1, SLC44A2, SLC4A2, SLC5A3, SLC75A1, SLC9D1, SLTM, SLU7, SMAD2, SMAD4, SMAD5, SMARCA5, SMC3, SMC5, SMG1, SMIM29, SMIM5, SMIM7, SNAI1, SNCA, SNRNP70, SNRPB, SNRPB2, SNRPD2, SNRPG, SNRPN, SNTB2, SNU13, SNW1, SNX13, SNX3, SNX6, SOCS3, SOD1, SOD3, SON, SORBS1, SORBS2, SORCS1, SORT1, SOS1, SOS2, SOWAHC, SOX10, SOX2, SOX4, SOX6, SP100, SPAG9, SPARC, SPARCL1, SPART, SPATA13, SPATA6, SPATS2L, SPCS1, SPCS2, SPEN, SPHK1, SPP1, SPPL2A, SPPL2B, SPRY2, SPTAN1, SPTBN1, SPTSSA, SQSTM1, SRCIN1, SREK1, SRGN, SRI, SRM, SRP14, SRP72, SRP9, SRPX, SRRM1, SRRM2, SRSF10, SRSF11, SRSF2, SRSF3, SRSF5, SRSF6, SRSF7, SRSF9, SSB, SSBP1, SSBP3, SSPN, SSR1, SSR2, SSR4, ST13, ST3GAL6, STAG1, STAG2, STARD13, STARD3, STARD3NL, STAT3, STAU1, STING1, STK17A, STMN1, STOM, STRN3, STX12, STX17, STX7, STX8, SUB1, SUGT1, SUMO2, SUN2, SUPT5H, SUZ12, SVIP, SYF2, SYNCRIP, SYNE2, SYNGR1, SYNGR2, SYPL1, SYT11, TAB2, TACC1, TAF1D, TAF3, TAF7, TAGLN2, TALDO1, TAMALIN, TAOK1, TAPBP, TARDBP, TARS3, TAX1BP1, TAX1BP3, TBC1D15, TBCA, TBCB, TBX3, TCEA1, TCEAL1, TCEAL3, TCEAL4, TCEAL7, TCEAL8, TCEAL9, TCF25, TCF4, TCIM, TCP1, TEAD1, TECR, TENT5A, TERF1, TERF2IP, TFAM, TFAP2A, TFG, TFPI, TGFBR2, TGOLN2, THBS1, THRA, THRAP3, TIA1, TIMM13, TIMM8B, TIMP1, TIMP2, TIMP3, TIMP4, TIPARP, TJP1, TKT, TLE1, TLE4, TLE5, TLK1, TLN1, TM7SF3, TM9SF3, TMA7, TMBIM1, TMBIM4, TMBIM6, TMCO1, TMED10, TMED2, TMED4, TMEM109, TMEM123, TMEM135, TMEM147, TMEM14C, TMEM168, TMEM176A, TMEM176B, TMEM209, TMEM245, TMEM256, TMEM258, TMEM43, TMEM50A, TMEM50B, TMEM59, TMEM71, TMEM87A, TMEM9B, TMOD2, TMSB10, TMSB4X, TMT1A, TMX4, TNFAIP6, TNFRSF1A, TNFSF10, TNPO3, TNRC6A, TNRC6B, TNS1, TNS2, TNS3, TOB1, TOB2, TOM1L2, TOMM20, TOMM7, TOP1, TOP2B, TOR1A, TPI1, TPM1, TPM3, TPM4, TPR, TPT1, TRA2A, TRA2B, TRAM1, TRIM13, TRIM38, TRIM58, TRIM8, TRIP11, TRIR, TRMT112, TRNP1, TSC1, TSC22D1, TSC22D2, TSC22D3, TSC22D4, TSLIG1, TSNAX, TSPAN11, TSPAN14, TSPAN15, TSPO, TSPYL2, TTC1, TTC17, TTC3, TTLL7, TUBA1A, TUBA1B, TUBB, TUBB2A, TUBB2B, TUBB4B, TUFM, TULP3, TUT4, TUT7, TXN, TXNDC12, TXNDC15, TXNIP, U2AF2, U2SURP, UACA, UBA52, UBAC2, UBALD2, UBB, UBC, UBE2B, UBE2D2, UBE2D3, UBE2E1, UBE2E3, UBE2H, UBE2I, UBE2M, UBE2R2, UBE2S, UBL3, UBL5, UBN1, UBXN1, UBXN2A, UBXN4, UFL1, UGCG, UHRF2, UPF2, UPF3A, UPP1, UQCR10, UQCR11, UQCRB, UQCRH, UQCRQ, URI1, USP11, USP16, USP22, USP31, USP34, USP40, USP44, USP47, USP53, USP8, UTRN, VAMP2, VAMP3, VAMP5, VAPA, VASP, VCL, VCP, VDAC2, VEZF1, VGLL3, VGLL4, VIM, VKORC1, VMP1, VPS13C, VPS28, VPS29, VPS4A, VPS4B, VWA1, WAC, WAPL, WARS1, WASF2, WASHC4, WBP2, WBP4, WDFY3, WDR1, WDR45B, WDR82, WDR83OS, WIPF1, WLS, WNT6, WSB1, WTAP, WWC2, XBP1, XKR4, XRCC5, XRCC6, XRN2, YAP1, YBX1, YBX3, YIPF4, YLPM1, YME1L1, YTHDC1, YWHAB, YWHAE, YWHAG, YWHAH, YWHAQ, YWHAZ, YY1, ZBTB16, ZBTB20, ZBTB38, ZBTB7A, ZC3H13, ZC3H15, ZC3H6, ZC3H7A, ZC3HAV1, ZCCHC17, ZCCHC24, ZEB2, ZFAND5, ZFC3H1, ZFHX3, ZFHX4, ZFP36, ZFP36L1, ZFP36L2, ZFR, ZFYVE21, ZMIZ1, ZMYND11, ZMYND8, ZNF106, ZNF148, ZNF207, ZNF22, ZNF24, ZNF331, ZNF362, ZNF395, ZNF428, ZNF503, ZNF518A, ZNF532, ZNF638, ZNF644, ZNF652, ZNF704, ZNF706, ZNF708, ZNF721, ZNF91, ZNHIT1, ZRANB2, ZYG11B, ZZZ3

Column: si_table_6_ddac043.xlsx-SMC-gene
Caption: (n = 10) and neovascular AMD (n = 2) donors across all cell populations (**Supplementary Material, Table S6**)  Click here for additional data file
Genes (1520): A2M, ABCC9, ABHD5, ACADVL, ACSL3, ACTA2, ACTB, ACTG1, ACTG2, ACTN1, ACTN4, ACTR2, ACTR3, ADAMTS1, ADAMTS4, ADAMTS9, ADCY3, ADD1, ADGRA2, ADH5, ADI1, ADIRF, AEBP1, AFF4, AGT, AHCYL1, AHI1, AHNAK, AHSA1, AIMP1, AK3, AKAP12, AKAP13, AKAP9, AKIRIN1, ALDH2, ALKAL2, AMD1, ANAPC11, ANAPC16, ANGPT1, ANGPTL4, ANKRD11, ANKRD12, ANP32B, ANP32E, ANXA1, ANXA2, ANXA5, ANXA6, ANXA7, AOC3, AP2M1, APLP2, APOE, APOLD1, APP, ARF1, ARF4, ARF6, ARGLU1, ARHGAP10, ARHGAP42, ARHGAP5, ARHGDIA, ARHGDIB, ARHGEF12, ARHGEF17, ARID4B, ARID5A, ARID5B, ARIH1, ARL2, ARL3, ARL6IP1, ARL6IP4, ARL6IP5, ARLN, ARMCX3, ARPC1A, ARPC2, ARPC3, ARPC5, ARPP19, ARRDC3, ASAH1, ASAP1, ASH1L, ATF3, ATF4, ATN1, ATP1A1, ATP1A2, ATP1B1, ATP1B2, ATP1B3, ATP2A2, ATP2B4, ATP5F1A, ATP5F1B, ATP5F1C, ATP5F1D, ATP5F1E, ATP5IF1, ATP5MC2, ATP5MC3, ATP5ME, ATP5MF, ATP5MG, ATP5MJ, ATP5MK, ATP5PB, ATP5PD, ATP5PF, ATP5PO, ATP6AP2, ATP6V0B, ATP6V0E1, ATP6V1E1, ATP6V1F, ATP6V1G1, ATRAID, ATRX, AURKAIP1, AXL, B2M, BAG1, BAG3, BAMBI, BANF1, BAZ1B, BAZ2A, BBX, BCAM, BCAS2, BCL3, BCL6, BCLAF1, BEX3, BEX4, BGN, BHLHE40, BLOC1S1, BMP5, BNIP3L, BOD1L1, BPTF, BRD2, BRD4, BRI3, BRK1, BSG, BTF3, BTG1, BTG2, BTG3, BUD31, BZW1, C11orf58, C11orf96, C12orf57, C19orf53, C1QTNF1, C1R, C1orf54, C2CD2, C5orf24, C6orf62, CACYBP, CALCOCO2, CALD1, CALM1, CALM2, CALM3, CALR, CALU, CAMK2N1, CAMLG, CAMTA1, CANX, CAP1, CAPNS1, CAPZA2, CAPZB, CASQ2, CAST, CAV1, CAV2, CAVIN1, CAVIN3, CBX3, CBX6, CCDC102B, CCDC107, CCDC85B, CCL19, CCL2, CCL8, CCN1, CCN2, CCND1, CCND2, CCNI, CCNL1, CCT3, CCT4, CCT6A, CCT7, CCT8, CD151, CD164, CD46, CD59, CD63, CD81, CD9, CD99, CDC37, CDC42, CDC42BPA, CDC42EP4, CDC50A, CDH6, CDKN1A, CDKN1B, CDKN1C, CDV3, CEBPB, CEBPD, CEBPZ, CFAP97, CFDP1, CFH, CFL1, CFL2, CFLAR, CGGBP1, CHCHD10, CHCHD2, CHD1, CHD2, CHD4, CHD9, CHMP1B, CHMP2A, CHMP2B, CHMP3, CHMP4B, CHMP5, CHORDC1, CHSY1, CHURC1, CIAO2B, CIRBP, CITED2, CKB, CLIC1, CLIC4, CLIP1, CLK1, CLMN, CLTA, CLTB, CLU, CNBP, CNN1, CNN3, COBLL1, COL14A1, COL18A1, COL1A2, COL4A1, COL4A2, COL6A1, COL6A2, COL8A1, COMMD6, COMT, COPE, COPS6, COPS9, COQ10B, COX14, COX17, COX20, COX4I1, COX4I2, COX5B, COX6A1, COX6B1, COX6C, COX7A1, COX7A2, COX7A2L, COX7B, COX7C, COX8A, COXFA4, COXFA4L2, CPE, CPEB4, CPM, CRABP1, CREBRF, CREM, CRIM1, CRIP1, CRIP2, CRISPLD2, CRYAB, CSDE1, CSNK1A1, CSNK2B, CSRNP1, CSRP1, CSRP2, CST3, CSTB, CTBP2, CTNNA1, CTNNB1, CTSB, CTSD, CTSL, CTSZ, CUTA, CUX1, CX3CL1, CYB5R3, CYBRD1, CYC1, CYCS, CYP1B1, CYSTM1, DACH1, DACT3, DAD1, DAZAP2, DBI, DCTN2, DCTN3, DDAH2, DDIT3, DDIT4, DDR2, DDT, DDX17, DDX18, DDX21, DDX24, DDX3X, DDX46, DDX5, DDX6, DEGS1, DEK, DEPP1, DES, DHRS7, DHX36, DIO2, DKK3, DLC1, DMD, DNAJA1, DNAJA2, DNAJA4, DNAJB1, DNAJB4, DNAJB6, DNAJB9, DNAJC3, DNAJC8, DNM1L, DRAP1, DST, DSTN, DUSP1, DUT, DYNC1H1, DYNC1I2, DYNC1LI2, DYNLL1, DYNLRB1, DYNLT1, DYNLT3, EBF1, ECE1, ECH1, ECRG4, EDF1, EDNRA, EDNRB, EEA1, EEF1A1, EEF1B2, EEF1D, EEF2, EFHD1, EGR1, EGR3, EHD2, EID1, EIF1, EIF1AX, EIF1B, EIF2S2, EIF3A, EIF3D, EIF3E, EIF3F, EIF3G, EIF3H, EIF3I, EIF3J, EIF3K, EIF3L, EIF4A2, EIF4A3, EIF4B, EIF4G2, EIF4H, EIF5, EIF5A, EIF5B, ELAVL3, ELL2, ELOB, ELOC, EMP1, EMP2, ENO1, ENSA, ENY2, EPAS1, EPB41L2, EPC1, EPHX1, EPS8, ERH, ERRFI1, ESAM, ESD, ETF1, ETFB, ETS1, ETS2, FADS3, FAM107B, FAM133B, FAM13C, FAM204A, FAM53C, FAU, FBLIM1, FBXO32, FERMT2, FGF1, FGFR1, FHL1, FILIP1, FILIP1L, FIS1, FKBP2, FKBP4, FKBP5, FKBP8, FLNA, FN1, FOS, FOSB, FOSL2, FOXC1, FOXF2, FOXP1, FRMD3, FRZB, FSTL1, FTH1, FTL, FUS, FXR1, GABARAPL1, GABARAPL2, GADD45A, GADD45B, GADD45G, GADD45GIP1, GAPDH, GBP1, GBP2, GCC2, GEM, GGNBP2, GGT5, GHITM, GINM1, GJA4, GLO1, GLRX, GLRX5, GLS, GLUL, GMDS, GNAI2, GNAS, GNB1, GNB2, GNG11, GNG5, GOLGA4, GOLGB1, GOLIM4, GPBP1, GPR4, GPRC5A, GPRC5C, GPX3, GPX4, GSN, GSTM3, GSTO1, GSTP1, GTF2A2, GTF2B, GTF2I, GUCY1A1, GUCY1B1, GUK1, H1-0, H1-10, H2AJ, H2AX, H2AZ1, H2AZ2, H3-3A, H3-3B, H4C3, HADHA, HADHB, HBB, HBEGF, HBP1, HCFC1R1, HDLBP, HERPUD1, HES1, HES4, HEXIM1, HEYL, HIF1A, HIGD1A, HINT1, HIP1, HIPK1, HIPK2, HLA-A, HLA-B, HLA-C, HLA-E, HMGB1, HMGB2, HMGN1, HMGN2, HMGN3, HNRNPA0, HNRNPA1, HNRNPA2B1, HNRNPA3, HNRNPAB, HNRNPC, HNRNPD, HNRNPDL, HNRNPF, HNRNPH1, HNRNPH3, HNRNPK, HNRNPM, HNRNPR, HNRNPU, HP1BP3, HSD17B12, HSP90AA1, HSP90AB1, HSP90B1, HSPA1A, HSPA1B, HSPA2, HSPA5, HSPA6, HSPA8, HSPA9, HSPB1, HSPB6, HSPB8, HSPD1, HSPE1, HSPH1, ID1, ID2, ID3, ID4, IDS, IER2, IER3, IER5, IER5L, IFI16, IFI6, IFITM1, IFITM2, IFITM3, IFRD1, IGFBP2, IGFBP4, IGFBP5, IGFBP6, IGFBP7, IK, IL1R1, IL33R, IL6ST, ILF2, ILF3, ILK, ING1, INHBA, INTS6, IQGAP1, IRAG1, IRF1, IRF2BP2, IRS2, IRX2, ISCU, ISG15, ISYNA1, ITGA1, ITGA7, ITGA8, ITGB1, ITGB5, ITM2B, ITM2C, ITPRID2, ITPRIP, JADE1, JAG1, JAK1, JMJD1C, JTB, JUN, JUNB, JUND, KANK2, KCNE4, KCNMB1, KDM6B, KDSR, KHDRBS1, KIAA0040, KIF5B, KLF10, KLF2, KLF4, KLF6, KLF9, KLHL23, KMT2A, KMT2E, KPNB1, KRT10, KRTCAP2, KTN1, LAMB2, LAMP1, LAMTOR4, LAMTOR5, LAPTM4A, LARP7, LBH, LDHA, LDHB, LEPROT, LGALS1, LGALS3, LGI4, LHFPL6, LIMA1, LIMS1, LITAF, LMAN1, LMCD1, LMNA, LMO4, LMOD1, LPL, LPP, LRP10, LRPAP1, LRRFIP1, LRRFIP2, LTBP1, LUC7L3, MACF1, MACROH2A1, MAF1, MAFB, MAFF, MAFK, MAGED2, MAP1A, MAP1B, MAP1LC3B, MAP3K20, MAP4, MAP4K4, MAPRE1, MAPRE2, MARCKS, MAT2A, MBNL1, MBNL2, MCAM, MCFD2, MCL1, MDH1, MDH2, MEF2C, MEF2D, METAP2, MFAP4, MFGE8, MGLL, MGP, MGST3, MICOS10, MICOS13, MIDEAS, MIDN, MIER1, MIF, MINDY2, MKNK2, MLF2, MOB1A, MOB2, MORF4L1, MORF4L2, MPC2, MPHOSPH8, MPRIP, MRFAP1, MRPL18, MRPL20, MRPL32, MRPL33, MRPL51, MRPS21, MRPS6, MSN, MSRB3, MT-ATP6, MT-ATP8, MT-CO1, MT-CO2, MT-CO3, MT-CYB, MT-ND1, MT-ND2, MT-ND3, MT-ND4, MT-ND4L, MT-ND5, MT1A, MT1E, MT1M, MT1X, MT2A, MTCH1, MTDH, MTPN, MXI1, MXRA7, MXRA8, MYADM, MYCBP2, MYH11, MYH9, MYL12A, MYL12B, MYL6, MYL9, MYLIP, MYLK, MYO1B, MYO1C, MZT2B, N4BP2L2, NAA38, NABP1, NACA, NAMPT, NAP1L1, NASP, NCKAP1, NCOA7, NCOR1, NDFIP1, NDN, NDRG2, NDUFA1, NDUFA11, NDUFA12, NDUFA13, NDUFA2, NDUFA3, NDUFA5, NDUFA6, NDUFAB1, NDUFAF3, NDUFB1, NDUFB10, NDUFB11, NDUFB2, NDUFB3, NDUFB4, NDUFB7, NDUFB8, NDUFB9, NDUFC1, NDUFC2, NDUFS1, NDUFS5, NDUFS6, NDUFS7, NDUFS8, NEDD8, NENF, NET1, NEU1, NEXN, NFASC, NFE2L1, NFE2L2, NFIA, NFIC, NFIL3, NFKBIA, NFKBIZ, NIBAN1, NIPBL, NME3, NMNAT2, NOL7, NOLC1, NONO, NOP53, NOP56, NOTCH3, NPM1, NPTN, NR2F1, NR2F2, NR3C1, NR4A1, NR4A2, NR4A3, NRGN, NSA2, NSD3, NSRP1, NUCB1, NUCKS1, NUCLEOLIN, NUDC, NUDT4, NUFIP2, NUPR1, OAT, OAZ1, OAZ2, OCIAD1, ODC1, OGN, OSBPL1A, OST4, P2RY14, P4HB, PA2G4, PABPC1, PABPC4, PABPN1, PACSIN2, PAFAH1B1, PAIP2, PAK2, PALLD, PAPOLA, PARK7, PARM1, PAWR, PBX1, PBXIP1, PCBP1, PCBP2, PCF11, PCK1, PCM1, PCMTD1, PCNP, PCP4, PCSK7, PDAP1, PDE5A, PDGFA, PDGFRB, PDIA3, PDIA6, PDK4, PDLIM1, PDLIM3, PDLIM5, PDLIM7, PEA15, PEBP1, PFDN2, PFDN5, PFN1, PGAM1, PGF, PGK1, PGM2L1, PGRMC1, PHACTR2, PHC2, PHF3, PHIP, PHLDA1, PHLDA2, PHLDB2, PHPT1, PIM1, PIP5K1B, PITPNB, PITX1, PITX2, PJA2, PKIG, PKM, PLAC9, PLCB4, PLCE1, PLCG2, PLEKHA4, PLEKHO1, PLIN2, PLK2, PLN, PLS3, PMEPA1, PMP22, PNISR, PNN, PNRC1, PNRC2, POLR2A, POLR2I, POLR2K, POLR2L, POMP, PPA1, PPDPF, PPIA, PPIB, PPIG, PPIL4, PPP1CB, PPP1R10, PPP1R12A, PPP1R12B, PPP1R12C, PPP1R14A, PPP1R15A, PPP1R2, PPP2CB, PPP2R2A, PRDX1, PRDX2, PRDX5, PRDX6, PRELP, PRKAR1A, PRKAR2B, PRKG1, PRMT1, PRP4K, PRPF38B, PRRC2C, PRXL2A, PSAP, PSIP1, PSMA1, PSMA3, PSMA4, PSMA7, PSMB1, PSMB3, PSMB4, PSMB5, PSMB6, PSMC3, PSMC5, PSMC6, PSMD4, PSMD8, PSME1, PTBP1, PTEN, PTGES3, PTK2, PTMA, PTMS, PTN, PTP4A1, PTP4A2, PTP4A3, PTPN12, PTTG1IP, PURA, QKI, R3HDM2, RAB11B, RAB13, RAB1A, RAB21, RAB2A, RAB31, RAB34, RAB7A, RABAC1, RAC1, RACK1, RAD21, RAD23A, RAN, RAP1A, RAP1B, RARRES2, RASD1, RASL11A, RB1CC1, RBBP6, RBBP7, RBM25, RBM3, RBM39, RBM8A, RBMS1, RBMS3, RBMX, RBP1, RBPJ, RBPMS, RBX1, RCAN1, RCAN2, RDX, REEP5, RERGL, REV3L, RGCC, RGS16, RGS5, RHEB, RHOA, RHOB, RHOC, RHOQ, RNASEH2C, RND3, RNF152, RNF7, RNH1, RO60, ROCK1, ROCK2, ROMO1, RORB, RPL10, RPL10A, RPL11, RPL12, RPL13, RPL13A, RPL14, RPL15, RPL17, RPL18, RPL18A, RPL19, RPL21, RPL22, RPL23, RPL23A, RPL24, RPL26, RPL27, RPL27A, RPL28, RPL29, RPL3, RPL30, RPL31, RPL32, RPL34, RPL35, RPL35A, RPL36, RPL36A, RPL36AL, RPL37, RPL37A, RPL38, RPL39, RPL4, RPL41, RPL5, RPL6, RPL7, RPL7A, RPL8, RPL9, RPLP0, RPLP1, RPLP2, RPS10, RPS11, RPS12, RPS13, RPS14, RPS15, RPS15A, RPS16, RPS17, RPS18, RPS19, RPS2, RPS20, RPS21, RPS23, RPS24, RPS25, RPS26, RPS27, RPS27A, RPS27L, RPS28, RPS29, RPS3, RPS3A, RPS4X, RPS4Y1, RPS5, RPS6, RPS7, RPS8, RPS9, RPSA, RRAD, RRAS, RRBP1, RSBN1L, RSF1, RSL24D1, RSRC2, RSRP1, RTF1, RTL8C, RTN4, RTRAF, RWDD1, RYBP, S100A11, S100A4, S100A6, S1PR3, SAFB2, SAP18, SARAF, SASH1, SAT1, SAV1, SBDS, SCAF11, SCOC, SCP2, SDC2, SDC4, SDCBP, SDHD, SEC11A, SEC31A, SEC61B, SEC61G, SEC62, SEC63, SELENBP1, SELENOH, SELENOK, SELENOM, SELENOP, SELENOS, SELENOW, SEM1, SENP6, SEPTIN11, SEPTIN7, SERBP1, SERF2, SERINC1, SERINC3, SERP1, SERPINB6, SERPING1, SERPINH1, SERTAD1, SET, SF1, SF3B1, SF3B2, SF3B6, SFPQ, SGCB, SGIP1, SH3BGRL, SH3BP5, SH3PXD2A, SIVA1, SKIL, SKP1, SLC25A25, SLC25A3, SLC25A4, SLC25A5, SLC25A6, SLC2A3, SLC38A2, SLC3A2, SLIRP, SLIT3, SLK, SLMAP, SLTM, SMARCA5, SMDT1, SMIM26, SMTN, SNCG, SNRNP70, SNRPB, SNRPB2, SNRPD2, SNRPD3, SNRPG, SNRPN, SNU13, SNX3, SNX9, SOCS3, SOD1, SOD2, SOD3, SON, SORBS1, SORBS2, SORBS3, SORT1, SOX4, SPAG9, SPARC, SPARCL1, SPART, SPATS2L, SPCS1, SPCS2, SPEN, SPRY1, SPTBN1, SQSTM1, SREK1, SRGN, SRP14, SRP9, SRRM1, SRRM2, SRSF10, SRSF11, SRSF2, SRSF3, SRSF4, SRSF5, SRSF7, SRSF9, SSB, SSBP1, SSBP2, SSBP3, SSR2, SSR3, SSR4, SSTR2, ST13, STAT3, STAU1, STEAP4, STOM, STRAP, STUB1, SUB1, SUGT1, SUMO1, SUMO2, SVIL, SYF2, SYNCRIP, SYNE1, SYNE2, SYNM, SYNPO2, SYPL1, SYTL2, TACC1, TAF1D, TAF7, TAGLN, TAGLN2, TAX1BP1, TBC1D1, TBCA, TBX2, TCEA1, TCEAL3, TCEAL4, TCEAL9, TCF25, TCF4, TCP1, TENT5A, TERF2IP, TGFB1I1, TGOLN2, THBS1, THOC2, THRAP3, TIMP1, TIMP2, TIMP3, TINAGL1, TIPARP, TJP1, TKT, TLE4, TLE5, TLN1, TM4SF1, TM9SF3, TMA7, TMBIM4, TMBIM6, TMCO1, TMED10, TMED2, TMED4, TMEM14C, TMEM165, TMEM230, TMEM258, TMEM38B, TMEM47, TMEM50A, TMEM59, TMF1, TMOD3, TMSB10, TMSB4X, TMTC1, TNFRSF12A, TNRC6B, TNS1, TNS2, TNS3, TOB1, TOB2, TOMM20, TOMM7, TOP1, TOPORS, TOX4, TPI1, TPM1, TPM2, TPM4, TPPP3, TPR, TPT1, TRA2A, TRA2B, TRIR, TRMT112, TSC22D1, TSC22D2, TSC22D3, TSPAN3, TSPO, TSPYL1, TSPYL2, TTC3, TTLL7, TUBA1A, TUBA1B, TUBA1C, TUBB, TUBB2A, TUBB4B, TUBB6, TUFM, TXN, TXNIP, U2SURP, UACA, UBA2, UBA52, UBB, UBC, UBE2B, UBE2D2, UBE2D3, UBE2H, UBE2I, UBE2L3, UBE2M, UBE2N, UBE2S, UBL5, UBXN1, UBXN4, UGP2, UQCR10, UQCR11, UQCRB, UQCRC2, UQCRH, UQCRQ, USP16, USP34, USP53, UTRN, UXT, VAMP2, VAPA, VASN, VASP, VCL, VCP, VDAC1, VDAC2, VGLL4, VIM, VMP1, VPS28, VPS29, WAC, WASF2, WASL, WDR1, WDR83OS, WFDC1, WNK1, WSB1, WTAP, WTIP, WWTR1, XBP1, XRCC5, XRCC6, YBX1, YBX3, YME1L1, YPEL5, YTHDC1, YWHAB, YWHAE, YWHAG, YWHAH, YWHAQ, YWHAZ, YY1, ZBTB16, ZBTB20, ZBTB38, ZBTB4, ZBTB7A, ZC3H13, ZC3H15, ZC3HAV1, ZEB1, ZEB2, ZFAND2A, ZFAND5, ZFHX3, ZFP36, ZFP36L1, ZFP36L2, ZNF207, ZNF331, ZNF503, ZNHIT1, ZRANB2, ZYX
